Paper: PMC13776438
Source: Rummagene, which extracts columns of genes from supplementary tables. Genes are given as human symbols even where the study used another organism, and not in the table's order.

Column: v1.xml-Table_3-Gene_symbol
Genes (10): LOXL2, PCSK9, TRAF3, NEU1, TUBB, ODC1, BMP4, MTDH, DIDO1, CD47

Column: v1.xml-Table_4-Probe_ID; v1.xml-Table_4-Symbol
Genes (5): MMP14, TRIM21, BMP4, NEU1, TNFSF4

Column: 13148_2026_2231_MOESM2_ESM.xlsx-Sheet1-Unnamed_1
Genes (9): CD80, CD68, BMP4, MRC1, ITGAM, CD86, CD14, NEU1, CD163

Column: 13148_2026_2231_MOESM3_ESM.xlsx-Sheet1-Unnamed_22; 13148_2026_2231_MOESM4_ESM.xlsx-FinnGen_AB1_OTHER_SEPSIS-Unnamed_23; 13148_2026_2231_MOESM4_ESM.xlsx-FinnGen_AB1_STREPTO_SEPSIS-Gene_symbol; 13148_2026_2231_MOESM4_ESM.xlsx-FinnGen_HAEMOPHIL_SEPTICHE-Gene_symbol; 13148_2026_2231_MOESM4_ESM.xlsx-FinnGen_O15_PUERP_SEPSIS-Gene_symbol; and 2 more
Genes (499): TPX2, PLEKHO1, NECAB3, COPS8, AGER, RAC1, ADAMTS10, RPTOR, APOC1, HNF4A, PDPN, FLG2, SERPINE1, NLRP12, SIK2, TNFAIP3, SYK, HMGN2, NCOA4, HNRNPC, TNIP1, RARRES2, PEBP1, EIF2AK4, SIK1, ZIC2, PXDN, STUB1, HNRNPAB, CALML5, CMTM6, SMAD7, ENO1, CCL24, ATXN2, WDR82, KRT33A, KLK10, ABCF1, SFRP1, NEU1, RORA, CPSF2, IL4R, CD200, IL23A, HBD, RBM17, LGMN, IL13, SLC38A2, TSC2, PARP1, CXCL16, PIEZO1, VTCN1, CDCA4, KRT85, RPL14, HSPA5, CSF1R, JUN, MANF, SLC40A1, RPS3A, PAK2, DCN, PRKCA, USP7, LAIR1, INPP5D, NAMPT, N4BP1, BST2, CRP, SOCS1, SRSF7, RPL18, IL17D, PRKCZ, LEP, CMKLR1, STAT5A, SMAD3, EPSTI1, RPS7, RPS6, AHR, MARCO, CD274, CYP1A1, WWTR1, SORBS2, CEBPD, DCD, EDN1, HBA2, NAT8, NR1D1, CLIC3, ECT2, HTR7, MTOR, DHX9, AQP4, CSTA, GPR55, PCCA, PRKD3, TGFB1, PIK3CA, ALK, LOXL2, CD44, IL34, SBSN, PJA2, IFNG, SHPK, MCAM, TERF2, TUBB, SIK3, KLF4, KRT35, CD163, KRT77, SIGIRR, CTSS, DLGAP5, CXCL11, USP18, RPL7A, MORC2, JAK3, SCRIB, LDHA, ETS1, ADIPOR1, TIPE2, OLR1, FGL2, LCN10, GSTM2, BDNF, CASP14, SHH, CSF2, MCCC2, FCGBP, VEGFA, NT5E, MED1, JMJD1C, TUBA3D, LGALS12, MAP3K7, CCL22, C5AR1, NFKB1, CAT, IRF4, TLR3, GPBAR1, NOS1, RPL9, TRAF2, CASP8, CCL11, XBP1, METTL14, S100A9, NNMT, IL6, CXCL14, ENG, AKT2, ENO2, TGFB3, HMOX1, NR4A1, TGM3, HES1, SMYD3, MERTK, LONP1, USP14, RPS19, HMGB1, YAP1, PPP1CA, GRN, CCL2, UBE2D2, TRIM24, KRAS, IL26, CD4, TNFRSF6B, C1QA, LGALS1, IL37, TERT, VIPR1, SULT2B1, LPAR3, LCN2, FLT1, AGPAT4, PGF, MST1R, SPP1, POU1F1, FASN, PRKAB1, PPP1CC, ILF3, DCLK1, IL16, VAV3, CREBBP, DNMT3A, SRSF1, NOS2, PRDX2, MFHAS1, EMILIN1, HNRNPF, TUBA1C, PCSK9, ALDOA, TWIST1, MFGE8, TREM1, FNDC5, RAN, SOCS3, F2, CXCR6, CD200R1, SGMS2, HRG, ALDH18A1, PTK2B, DIDO1, YWHAQ, RPSA, PTPN2, ZC3H12A, ESRP1, CCR3, USP12, AXL, NTRK2, CTHRC1, MTDH, SEMA4D, SCG2, CD14, RPL37A, VIPR2, RPL13, JAG1, RPLP2, MMP14, BMP4, SPINT1, STAT6, ANXA2, SLC2A1, PPARG, PAQR3, RGS1, NLRP3, NOD2, GPR132, IKZF1, RCN1, CTSC, EIF4A1, EIF4A3, CNR2, CHD1, HHLA2, SESN2, RPL19, RPL36, KL, KRT82, KAT5, CD209, GATA3, PAK1, KDM1A, DUSP3, TUBA3C, CCND1, IGF2BP3, SIRT1, SOD2, SPHK2, VIM, CNR1, PPP1CB, SERPINB2, TCF3, TIRAP, NLRP7, HDAC1, ARG1, RPL11, NR5A2, TNFSF4, CETP, VDR, HBA1, IRS2, NREP, DRD2, CCR7, AKR1B10, SIRT6, TLR9, DACH1, ERN1, LATS2, ATF3, PELI1, CHRFAM7A, RPL18A, IRGM, NEDD4L, COPS3, TLR2, TNFRSF1B, NOX4, PLG, TRIB1, CX3CR1, ADIPOQ, SUB1, GCC1, NINJ1, RGS12, TICAM1, B2M, NUCB2, HNRNPR, SERPINF1, APOE, PTPRO, LRIG1, TRPA1, CD86, CDC42, PITX1, IRF1, PDCD1, TET1, COPS7A, EZH2, HNRNPA2B1, AZGP1, CCL18, SELENBP1, SHMT2, PGAM2, MUC1, FPR2, PLA2G4C, TIPE1, NEDD4, PRKCB, UBC, IL4I1, CTNNB1, APOBEC3A, UCHL3, RNASET2, PTGS2, CCL5, WNT3A, COPS4, BCL6, ALOX5, COL5A2, MAPK7, IL6R, COL1A1, AKT1, ACE, SIRT5, SAP30BP, HTR2B, IGFBP2, CTSK, HSPB8, P4HB, RPL28, SRSF5, IRF5, RPL5, CARD9, SUCNR1, POU5F1, KRT36, CHIT1, CD276, NRIP1, ABCA1, GDF15, CXCL13, ASF1A, TRIM21, AKR1B1, YTHDF2, DDX39A, KLF6, S100A7, FOXO1, HNRNPH1, LPAR1, BCL2L1, RPL7, KDM6B, ZHX2, MMD, IL1B, CD47, ZBTB3, NOP56, CCL3, ACLY, TGFBI, RNF157, DUSP1, BACH1, LMNB1, CALM2, GBP2, GRB10, NODAL, TNF, PNPLA7, ID3, STAT1, DHX15, CHI3L1, RPL17, OPRK1, SIAH1, ODC1, HMGA2, ALOX15, PIK3R1, C3, SLC7A11, IL1R1, IGF2BP2, IL12A, DHX30, NR4A3, MAFB, EGLN3, ISG15, LGALS3, MSR1, KRT83, CXCR4, FBXO38, CD74, CCL17, GPR137B, SMAD4, FGF20, TRAF3, SIRT4, ZEB1, NFIL3, BCL2, RHOC, CHTOP, CSF1, USP10, KCNN4, CS, STAT3, SENP1, CCL20, PLA2G5, IL10, RAB37, CXCL12, TLR4, IL32, HDAC3, NR4A2, THOC5, TNFSF11

Column: 13148_2026_2231_MOESM5_ESM.xlsx-Sheet1-Table_S4_ieu_b_4980_UKBiobank_GWAS_eQTL; 13148_2026_2231_MOESM5_ESM.xlsx-Sheet1-Unnamed_2; 13148_2026_2231_MOESM5_ESM.xlsx-Sheet1-Unnamed_22
Genes (495): ZBTB3, SUCNR1, AXL, EDN1, H4C8, NEDD4, LOXL2, SIRT6, IRF4, NFIL3, GSTM2, LGALS1, TNFRSF1B, ANXA1, TIRAP, TNIP1, CSF1, PRKAB1, TGFBI, BECN1, STAT5A, TFB2M, CTSS, H2AC6, SERPINF1, IL17D, FASN, RGS12, LPAR1, ODC1, TNFAIP6, MMP14, USP18, RNASET2, USP7, MFHAS1, PDCD1, TLR2, MTDH, ALKBH5, DUSP3, NR2C2, H2AZ1, SIGIRR, MCCC2, RHOC, NOS2, ARG1, MAP3K7, HDAC3, DLST, PTEN, STAT1, GPR132, SIRT2, EEF2, IL4I1, THOC5, JMJD1C, SMAD3, DNMT1, NR1D1, HNRNPH1, CD200R1, COPS6, RAC1, H2BC12, PARP1, LONP1, DROSHA, ASF1A, CPEB3, FLT1, CHIT1, JUN, RPS3, NEDD4L, CLIC3, LEP, VIM, CHTOP, TNF, COL5A2, DHX15, DDIT3, NME1, METTL14, TICAM1, MLEC, NODAL, ALOX15, CD209, RPS6, ZC3H12A, RPL17, NHERF1, DGCR8, PCCA, CTNNB1, AKT2, APOBEC3A, TNFSF4, XBP1, CD274, EREG, CD86, SIRT4, PRKCB, RPL9, SENP1, H3-3A, PTPRO, CNR2, RPL28, RPSA, IRF1, RAN, DDX17, RPS7, GRN, C5AR1, ATXN2, SERPINE1, RPL11, POU5F1, ID3, HNRNPAB, KCNN4, CNR1, PTGS2, NUCB2, STAT6, GPS1, PIK3CB, WDR82, MYC, PEBP1, CETP, IRF3, NLRP7, FPR2, CXCR4, H3C4, RPL36, MMD, ERN1, TRIM24, LGMN, IL1B, NR4A2, GDF15, H2BC18, TRAF3, JAK3, ATF3, EZH2, IL32, COL1A1, MED1, PRDX2, HMGB1, MERTK, HIF1A, TM9SF4, CHI3L1, KL, IL10, TNFAIP3, USP14, IL4, KARS1, MTOR, FNDC5, SPINT1, IGFBP2, LCN2, SERPINB2, CXCL10, EIF4ENIF1, PPARG, NOP56, PCCB, RPL14, MAPK7, NREP, IFIH1, GATA3, CD4, TUBB, DLGAP5, SIK1, SMURF1, ISG15, ZEB1, COPS7A, AGPAT4, CAT, TIPE2, SIAH1, PPP1CB, IRGM, S100A9, DIDO1, YTHDF2, IFNG, H3-3B, EIF4B, EEF1AKMT3, IKZF1, FGL2, KDM1A, FOLR2, ADIPOR1, NAMPT, NFKB1, FXR2, RBM17, ANO6, RAB37, TRIB1, DSC1, RPLP0, ALDH18A1, KAT5, SMAD7, C3, KDM6B, MMP8, ACLY, PAQR3, PFN1, ENG, FOXO1, CCND1, SULT2B1, EIF4A1, ENO2, PIK3CA, PPP1CA, PSPC1, JUNB, DUSP1, B2M, HMOX1, LAIR1, VAV3, EGLN3, ILF2, UCHL3, CDCA4, HAT1, RPL18A, CARD9, LPCAT3, SPHK2, CPSF2, PJA2, PTPN22, CD163, ADA2, RNF157, HDAC1, SMAD4, GPR55, H4C16, IL6, BMP4, SCRIB, TCF3, HAVCR2, IL4R, SESN2, BST2, PNPLA7, BCL2, COPS3, ENO1, RPL21, ADIPOR2, CCL2, VEGFA, IL6ST, SPP1, TGM3, CHRFAM7A, CDK6, SEMA4D, PELI1, BCL6, GRB10, CTSC, BACH1, RGCC, SHMT2, RPL29, CMTM6, KLF6, UBE2D1, ADAMTS10, SHPK, KAT2B, LDHA, CD14, LGALS3, SLC3A2, NT5E, CD200, ENHO, TRAF2, SRSF7, TP53, UTP18, H2BC5, ZHX2, PRKD3, EP300, NINJ1, AKT1, SFRP1, ALOX5, CD44, LCN10, ABCF1, LATS2, GPR137B, C1QA, RO60, MPC1, CCR3, GBP2, CSF1R, RCN1, VIPR1, PLA2G4C, KLF4, SYK, NOD2, HSPA5, IL23A, PXDN, KRT36, RPTOR, IGF2BP2, MFGE8, OLR1, EIF4A3, ABCA1, LMNB1, SUB1, H2BC15, CDC42, TLR9, CCR7, SLC40A1, USP10, SRSF2, NLRP12, GPBAR1, CCR2, CXCL8, COPS8, SORBS2, AGER, ACE, RPL37A, YIPF5, LPAR3, PIK3R1, H2BC11, MARCO, PPP1CC, GSK3B, RPL3, CALM2, STAT3, SART1, BCL2L1, MS4A7, SENP3, EIF2AK4, N4BP1, PRKAA1, S100A8, PIK3CG, AKR1B1, PTGES2, PAK2, M6PR, TMT1B, TREM1, HPSE, PTPN2, METTL3, DNMT3A, PAK1, SLC2A1, LRIG1, ATP5F1A, AHR, VDR, NLRP3, PTMA, CREB1, VIPR2, MUC1, CXCL16, MANF, IRF5, CTSK, GCC1, CASP8, ITGAM, SLC7A11, YWHAQ, CXCR6, CD68, IL16, RORA, ERP29, IRS2, IL34, PLGRKT, TUBA1C, PTX3, CMKLR1, TRIM21, CX3CR1, SERF2, ILF3, EPSTI1, IMPDH2, REG4, PPIB, RPL13, TRAF6, RPS6KB1, NRIP1, ETS1, KRT77, TGFB3, MDM2, ANXA2, CSTA, PRKCA, PIEZO1, SELENBP1, RPL23A, TIPE1, SGMS2, IL1R1, HMGN2, KRAS, RPS8, CD47, IL12A, SMYD3, AGO1, GAS6, IDO1, MAFB, IL6R, RPS19, LGALS12, TLR4, SLC2A3, MORC2, SIK3, PRKCZ, FBXO38, USP12, PTK2B, SIK2, RPLP2, RPS3A, CASP1, MSR1, HES1, SIRT1, RARRES2, NEU1, INPP5D, PLEKHO1, PGF, HNRNPF, TLR3, ADM2, PLIN1, SOCS1, H2BC4, JAG1, SIRT5, CHD1, JMJD6, TERF2, UBC

Column: 13148_2026_2231_MOESM6_ESM.xlsx-FinnGen_AB1_OTHER_SEPSIS-Table_S5_GWAS_eQTL_validation; 13148_2026_2231_MOESM6_ESM.xlsx-FinnGen_AB1_OTHER_SEPSIS-Unnamed_2; 13148_2026_2231_MOESM6_ESM.xlsx-FinnGen_AB1_OTHER_SEPSIS-Unnamed_23; 13148_2026_2231_MOESM6_ESM.xlsx-FinnGen_AB1_STREPTO_SEPSIS-probeID; 13148_2026_2231_MOESM6_ESM.xlsx-FinnGen_AB1_STREPTO_SEPSIS-Gene; and 13 more
Genes (496): SHMT2, H2BC18, GPBAR1, EIF2AK4, IL6ST, EEF1AKMT3, IL4R, IKZF1, NEDD4L, WDR82, IL12A, SIK3, RAB37, NHERF1, RBM17, TGM3, PARP1, LCN10, DUSP3, IFNG, CD200, GAS6, H3-3B, NREP, LPAR1, H3-3A, CD86, SLC3A2, HMGN2, NAMPT, SMAD3, TP53, CD47, SPINT1, S100A8, CCR2, ZBTB3, GDF15, DHX15, JMJD6, LPCAT3, CHI3L1, IL32, LAIR1, SPHK2, USP7, CXCR4, NFKB1, MDM2, CNR2, IRF1, NOS2, RPL28, SGMS2, HES1, BMP4, ILF2, THOC5, PELI1, RPTOR, PRKAB1, HAVCR2, MED1, TCF3, CXCR6, KAT2B, PFN1, EEF2, USP10, AGO1, TREM1, PLGRKT, SERPINE1, CSTA, ARG1, STAT1, DNMT1, CDC42, NOP56, JMJD1C, TIRAP, CD68, H2BC4, EDN1, TNFSF4, ENO1, CCND1, JAK3, RPS3A, ITGAM, MS4A7, FPR2, RORA, COPS3, H2BC15, ODC1, VEGFA, ALDH18A1, SIK2, H3C4, DDIT3, H2AZ1, IL1B, STAT5A, HIF1A, RAN, ADA2, PLEKHO1, USP14, SERPINF1, FGL2, SHPK, SMYD3, MMD, PIK3R1, PRDX2, KCNN4, SART1, MPC1, TGFB3, IL6, CHTOP, TLR9, KDM6B, RPL37A, VIPR1, FLT1, HNRNPAB, IGFBP2, CSF1R, NEU1, CD274, SIRT6, RPL29, RNF157, PPP1CC, GSK3B, LGALS1, ATXN2, IGF2BP3, XBP1, STAT6, NR4A2, AKT2, VIPR2, PRKCA, IRF4, YWHAQ, GPR137B, GATA3, RHOC, RPS19, RPL3, TNFRSF1B, DDX17, TRAF3, SUCNR1, LCN2, PTGES2, EIF4A1, PTMA, DGCR8, AGPAT4, TIPE2, PAK1, IFIH1, ILF3, IRGM, LEP, LMNB1, PSPC1, FBXO38, TERF2, ID3, RPS6KB1, CTSC, ZEB1, C3, AKR1B1, CHD1, SYK, PCCB, ENHO, PTK2B, KLF6, METTL14, PLIN1, IL16, ANO6, DLGAP5, NEDD4, CASP8, AKT1, SLC40A1, RAC1, FNDC5, RPL9, STAT3, SOCS1, LPAR3, NODAL, PGF, NLRP7, AGER, NR2C2, FXR2, IL1R1, NOD2, H4C16, ZHX2, ENO2, TNFAIP3, ENG, IMPDH2, RNASET2, FASN, MLEC, IL17D, ABCA1, C5AR1, CMTM6, CTNNB1, GRB10, AXL, SIK1, IL10, CD4, DNMT3A, GPR55, PCCA, DUSP1, NUCB2, ACLY, HMGB1, ABCF1, TUBA1C, CD14, SENP1, VDR, IL34, HDAC1, KDM1A, KLF4, MFHAS1, MUC1, SRSF7, PRKD3, PTPRO, GBP2, MCCC2, H2AC6, SELENBP1, UBC, NME1, RARRES2, MAPK7, SIRT1, MORC2, CARD9, CMKLR1, PIEZO1, ATP5F1A, ADIPOR1, RCN1, HNRNPF, HSPA5, IL23A, CTSK, MYC, TLR2, BCL2, SLC7A11, USP18, VIM, ZC3H12A, GPS1, SERF2, CAT, PTEN, LONP1, IGF2BP2, KARS1, SEMA4D, DROSHA, TICAM1, CTSS, CPEB3, IL4I1, ADIPOR2, SESN2, CETP, RPL21, PPIB, S100A9, RPS3, KRAS, ETS1, B2M, M6PR, C1QA, ALKBH5, IRF3, GPR132, VAV3, SFRP1, TNFAIP6, CCL2, PNPLA7, PXDN, PPARG, RGCC, PAK2, TFB2M, RPLP0, ERP29, SPP1, MAFB, PPP1CB, PTPN22, NR1D1, CNR1, PPP1CA, REG4, MARCO, CD200R1, SMURF1, ISG15, RPL11, EREG, PEBP1, TRAF2, SIRT4, CD163, COPS7A, GCC1, COPS8, SLC2A1, IL4, GSTM2, H2BC11, RPS7, CHIT1, OLR1, NLRP12, BCL2L1, MSR1, LGALS3, MMP8, H4C8, EP300, ERN1, SIRT5, BECN1, PRKCB, COL5A2, IL6R, SLC2A3, NFIL3, PRKAA1, COL1A1, CDCA4, RPL13, CCR3, HNRNPH1, MTDH, PIK3CA, TRIM24, SMAD4, ALOX5, CASP1, PJA2, ANXA1, LRIG1, BACH1, TRAF6, UBE2D1, CXCL8, MFGE8, SUB1, ALOX15, RPLP2, NLRP3, DSC1, PIK3CG, CX3CR1, HAT1, RPS6, RPS8, TM9SF4, TNF, BST2, IDO1, TLR4, PIK3CB, RPSA, CD209, ADAMTS10, TUBB, PLA2G4C, RPL23A, SIGIRR, LDHA, AHR, EIF4A3, DLST, EGLN3, CREB1, PRKCZ, HDAC3, NT5E, POU5F1, RGS12, CCR7, FOXO1, PAQR3, ANXA2, CDK6, TIPE1, YIPF5, METTL3, NINJ1, CALM2, PTPN2, TRIM21, KL, EPSTI1, EZH2, PDCD1, TMT1B, RPL14, NRIP1, IRS2, SCRIB, TRIB1, KAT5, APOBEC3A, RO60, TNIP1, KRT77, H2BC5, DIDO1, LGMN, MERTK, HMOX1, COPS6, MANF, UCHL3, SENP3, SMAD7, PTX3, CXCL10, ATF3, SIRT2, EIF4B, ASF1A, ACE, MMP14, PTGS2, N4BP1, JAG1, H2BC12, CLIC3, FOLR2, RPL36, CHRFAM7A, YTHDF2, SRSF2, KRT36, SIAH1, MTOR, CXCL16, TGFBI, SORBS2, EIF4ENIF1, LOXL2, JUN, INPP5D, UTP18, RPL17, BCL6, CPSF2, SULT2B1, SERPINB2, LATS2, CD44, TLR3, RPL18A, HPSE, ADM2, IRF5, USP12, LGALS12, CSF1, JUNB, MAP3K7, GRN

Column: 13148_2026_2231_MOESM7_ESM.xlsx-Sheet1-Table_S6_ieu_b_4980_UKBiobank_GWAS_pQTL_Fin; 13148_2026_2231_MOESM7_ESM.xlsx-Sheet1-Unnamed_22; 13148_2026_2231_MOESM8_ESM.xlsx-FinnGen_AB1_OTHER_SEPSIS-Table_S7_GWAS_pQTL_Fin_validation; 13148_2026_2231_MOESM8_ESM.xlsx-FinnGen_AB1_OTHER_SEPSIS-Unnamed_23; 13148_2026_2231_MOESM8_ESM.xlsx-FinnGen_AB1_STREPTO_SEPSIS-probeID; and 9 more
Genes (114): VEGFA, IL16, VIM, GAS6, C3, APOE, ADIPOQ, SPHK2, SFRP1, TNFAIP3, CSF1R, IRF3, CHI3L1, HRG, CCL22, MANF, SERPINF1, NFKB1, CCL18, GRN, FOLR2, TREM1, PLG, TGFBI, CD68, RNASET2, CD274, CCL17, NT5E, RBM17, IL6R, APCS, CD200, S100A7, COL1A1, CD200R1, HMOX1, RHOC, KLK10, CXCL16, GDF15, IL6ST, CCL5, IL1R1, PEBP1, ENG, RCN1, ANXA1, HNRNPAB, ISG15, CTSS, TIRAP, CD14, SPP1, SYK, CXCL10, ASF1A, CCL15, MFGE8, RARRES2, MMP8, KL, CRP, P4HB, BDNF, SEMA4D, CCL3, TREM2, SPINT1, MRC1, SERPINE1, LRIG1, LGALS3, STAT6, PRKCA, CCL11, PIK3CG, CHIT1, REG4, AGER, CAT, DCLK1, GBP2, PXDN, ADM2, LGMN, STAT3, CD5L, HPSE, ANXA2, CXCL12, ERN1, ENO2, TLR3, CD209, TGM3, TNFRSF6B, ACE, CD163, LUM, PTGES2, AZGP1, FASN, CXCL11, APOC1, AKR1B1, SHH, CARD9, LDHA, F2, PIK3CA, PCSK9, TNFRSF1B, TNFAIP6

Column: 13148_2026_2231_MOESM9_ESM.xlsx-Sheet1-Unnamed_4; 13148_2026_2231_MOESM9_ESM.xlsx-Sheet1-Unnamed_6; 13148_2026_2231_MOESM9_ESM.xlsx-Sheet1-Unnamed_27; 13148_2026_2231_MOESM9_ESM.xlsx-Sheet1-Unnamed_28
Genes (421): KRAS, ZHX2, NR4A2, LRIG1, MSR1, NLRP7, LMNB1, MCCC2, TRIB1, RPL5, MST1R, PELI1, SCRIB, PRKD3, EZH2, WWTR1, CCL2, CD163, SESN2, CHD1, THOC5, PJA2, MTOR, YWHAQ, TIPE1, METTL14, RPL37A, SPINT1, TNFAIP3, GBP2, MAFB, PPARG, SFRP1, TERT, UCHL3, YTHDF2, SUCNR1, ZEB1, TLR2, TREM1, SGMS2, BACH1, CXCR6, PTPN2, CAT, PPP1CC, MUC1, ENO2, FOLR2, IL1B, CREBBP, NR1D1, GDF15, IL32, TPX2, GPBAR1, NT5E, RARRES2, ATXN2, IRF4, ENO1, VEGFA, NFKB1, TNF, CXCR4, SMAD3, CSF1R, PDCD1, ENG, EGLN3, ADIPOR1, HNRNPA2B1, RPL9, SIRT6, KDM6B, JUN, PTK2B, APOE, KLF6, EPSTI1, AKT1, MAPK7, RPL11, LOXL2, KL, AKT2, PPP1CB, SIAH1, NLRP12, CTNNB1, CD276, GSTM2, SUB1, RPL36, AXL, FGL2, NEU1, USP12, PPP1CA, LATS2, IGFBP2, MMD, USP14, IL1R1, RPL18A, CMKLR1, TUBA1C, TLR9, RPS7, NINJ1, RORA, ECT2, TRIM24, BST2, PRKCA, PTPRO, DHX9, NECAB3, OLR1, SOCS3, LGALS1, AGER, ERN1, CD209, TRIM21, PRDX2, IRF5, BMP4, RCN1, CD4, TERF2, DIDO1, NEDD4L, STAT6, CLIC3, PTGS2, HES1, DUSP3, RBM17, IL16, CDC42, GATA3, SERPINB2, TCF3, CTSC, MMP14, COPS8, GPR132, CD200, PIK3R1, GRB10, CD200R1, B2M, VIPR1, VIM, VDR, SPP1, ABCF1, KDM1A, CSF1, RPL18, TLR4, KLF4, ACE, HBA2, CETP, ARG1, CS, GPR137B, P4HB, TSC2, ASF1A, VIPR2, RPL28, C3, CHIT1, SELENBP1, EMILIN1, DNMT3A, AKR1B1, SIRT5, SRSF1, JMJD1C, HBD, CASP8, PNPLA7, COPS4, SLC2A1, VAV3, ALOX5, AHR, TRAF2, DHX30, ZBTB3, SLC40A1, SYK, HMGN2, SRSF5, XBP1, RPL19, COPS7A, HMOX1, ADAMTS10, ANXA2, RAC1, SHPK, C1QA, TIPE2, SMAD4, LCN2, PARP1, DUSP1, KCNN4, COL1A1, TNFSF11, LAIR1, HNRNPH1, NRIP1, CTSS, MFGE8, COPS3, SMAD7, ACLY, CNR1, PRKCZ, PAK2, RNASET2, INPP5D, TNFSF4, PRKCB, HSPA5, IGF2BP3, CDCA4, PLA2G4C, FASN, PIK3CA, STAT3, CALM2, RAB37, IKZF1, MCAM, LGALS3, EIF4A3, RGS12, TUBB, KAT5, RPL7A, IL6R, HNRNPF, SMYD3, SEMA4D, CXCL16, ALK, RPTOR, RPL13, FOXO1, BCL2L1, STUB1, CNR2, IGF2BP2, TNFRSF1B, RPS6, APOBEC3A, CX3CR1, USP7, IL10, TRAF3, MERTK, CARD9, IL34, UBE2D2, SERPINE1, LEP, CCND1, TET1, SORBS2, S100A9, C5AR1, RPL7, NR4A3, IRGM, TGFBI, CEBPD, NUCB2, IL17D, EIF2AK4, ABCA1, STAT1, CCR7, PLEKHO1, MARCO, RNF157, CMTM6, ZC3H12A, HDAC1, UBC, CD47, SLC7A11, NLRP3, FPR2, HNRNPR, NODAL, LCN10, IRS2, CD44, SIRT1, NFIL3, POU5F1, HDAC3, CCR3, COL5A2, ETS1, CD86, NR4A1, CD74, CD14, ILF3, RPL17, ID3, NREP, TGFB1, NAMPT, SHMT2, EDN1, CSTA, PAK1, LPAR3, NOS2, CHTOP, PXDN, SIK2, CTSK, HBA1, USP18, RPL14, SAP30BP, SIRT4, MFHAS1, DDX39A, MED1, RPSA, SIGIRR, DHX15, TGFB3, RGS1, IRF1, TGM3, RAN, PRKAB1, TIRAP, DLGAP5, CPSF2, IL4R, RPS3A, GPR55, LGALS12, PGF, HTR7, AGPAT4, LGMN, STAT5A, SPHK2, MANF, IL23A, NOD2, SIK1, ALDH18A1, EIF4A1, SENP1, FBXO38, WDR82, SULT2B1, N4BP1, HNRNPAB, LONP1, LDHA, IFNG, HMGB1, PIEZO1, PAQR3, HNRNPC, SOCS1, CHI3L1, SLC38A2, IL6, ISG15, KRT77, ODC1, ATF3, JAG1, GCC1, BCL2, FLT1, NEDD4, IL12A, TICAM1, PEBP1, PCCA, SRSF7, NOP56, CD274, USP10, HHLA2, SERPINF1, FNDC5, RHOC, MTDH, SIK3, ALDOA, KRT36, ALOX15, MORC2, LPAR1, BCL6, IL4I1, GRN, JAK3, RPS19, TLR3, TNIP1, MAP3K7

Column: 13148_2026_2231_MOESM10_ESM.xlsx-Sheet1-Unnamed_0; 13148_2026_2231_MOESM10_ESM.xlsx-Sheet1-Unnamed_2; 13148_2026_2231_MOESM10_ESM.xlsx-Sheet1-Unnamed_4; 13148_2026_2231_MOESM10_ESM.xlsx-Sheet1-Unnamed_27; 13148_2026_2231_MOESM10_ESM.xlsx-Sheet1-Unnamed_28
Genes (180): PRKCB, MDM2, UBE2D1, KAT2B, PDCD1, CD68, SYK, CDC42, EIF4A3, PPP1CC, CHIT1, MMP8, BMP4, IRF3, LEP, RBM17, CD86, PTGES2, VIM, IL6R, SERF2, RAN, CARD9, SMAD3, ADM2, PIK3R1, ANXA1, FASN, BACH1, CASP8, SPHK2, CTSK, SPP1, LGALS1, LGALS3, HIF1A, SULT2B1, PXDN, NFKB1, RARRES2, TLR3, CD44, PTK2B, SERPINE1, MLEC, IL1R1, GDF15, PRKAB1, HAT1, FLT1, PIEZO1, CXCL10, IDO1, REG4, SMAD4, TLR4, FGL2, TNFSF4, JUN, IRF4, RPS6KB1, MARCO, SPINT1, TNFAIP6, HSPA5, ENO2, TIRAP, ENO1, MFGE8, ILF2, ERN1, HNRNPH1, IL6ST, SERPINF1, EIF4B, TREM1, IL16, SEMA4D, AKT2, GRB10, VDR, ENG, KL, EREG, CD200R1, TGFBI, DSC1, PTEN, ASF1A, ARG1, LONP1, S100A9, SHMT2, MANF, RNASET2, SFRP1, STAT1, HPSE, DUSP3, CD14, LDHA, BECN1, GAS6, PGF, TGFB3, IL17D, RPLP2, HNRNPAB, GRN, CD4, TNFRSF1B, NT5E, CD47, CD274, USP14, LOXL2, ACE, RHOC, NR1D1, GBP2, CXCL16, LGMN, HAVCR2, MYC, CHI3L1, JMJD6, TLR2, TNF, C1QA, AGER, STAT6, PTPN2, C3, CSF1R, PIK3CG, NAMPT, NODAL, ISG15, ERP29, FOLR2, LRIG1, IMPDH2, CD200, HMOX1, AKT1, NEU1, CD163, STAT3, EIF2AK4, GSK3B, SMURF1, PRKCZ, HMGB1, AKR1B1, LCN2, CD209, PTGS2, IL32, CTSC, NME1, RCN1, AGO1, PIK3CA, CAT, PEBP1, TGM3, RPS3A, VEGFA, ANXA2, CTSS, SIGIRR, EDN1, PRKCA, PARP1, YWHAQ, HNRNPF, TNFAIP3, IGFBP2, MSR1, VAV3
